Gene lists read by software from the paper's tables and supplementary files (Rummagene). Names were converted to human gene symbols, whatever the organism studied; row order is not kept.

Genes (9): ALDH5A1, CACNA1C, GAD1, SYNE1, PANX1, AKAP9, EPB41L2, RTN3, ALDH9A1
Column: 41598_2025_Article_20090.nxml-Table_2-NS_pathway_involved

Genes (11): CREBBP, SYNE1, CHRND, EPB41L2, PANX1, AKAP9, GAD1, RTN3, ALDH9A1, VPS18, ALDH5A1
Column: 41598_2025_20090_MOESM1_ESM.xlsx-SupplementaryTable1-Unnamed_2

Paper: PMC12534664
